Gene lists read by software from the paper's tables and supplementary files (Rummagene). Names were converted to human gene symbols, whatever the organism studied; row order is not kept.

Genes (14): CD69, TRB, SELL, PTPRC, ITGAE, CCL3, CCR7, CD44, IL2, CX3CR1, CCL1, TNFSF10, KLRG1, ITGA1
Column: Table_1.docx-0-Antigen
Caption: Green, Red, Violet, UV. All antibodies were purchased from BD Biosciences, Biolegend, or Invitrogen (**Supplementary Table 1**)  Click here for additional data file

Paper: PMC8462271
